Gene lists read by software from the paper's tables and supplementary files (Rummagene). Names were converted to human gene symbols, whatever the organism studied; row order is not kept.

Genes (111): ACADVL ACAT2 ACOT7 ACYP1 ADSL ADSS2 AGK AKR1B1 BCKDHA CYB5R3 CYC1 DCXR DGKZ DHCR24 DNMT1 EBP ELOVL1 ELOVL4 ENO1 ENO2 ENTPD1 ETHE1 EZH2 FADS1 FADS2 FDFT1 G6PD GALK1 GALM GAPDH GFUS GMPPB GPI GSS GUK1 GUSB GYG1 HADH HADHA HPRT1 HSD17B10 IDH2 INPP4B LDHA MAT2A MDH1 MDH2 MIF NDUFA1 NDUFA11 NDUFA12 NDUFA13 NDUFA2 NDUFA3 NDUFA6 NDUFA7 NDUFAB1 NDUFB1 NDUFB10 NDUFB11 NDUFB2 NDUFB3 NDUFB4 NDUFB6 NDUFB7 NDUFB8 NDUFB9 NDUFC1 NDUFC2 NDUFS2 NDUFS5 NDUFS6 NDUFS7 NDUFS8 NDUFV1 NDUFV2 NME2 NUDT5 OXCT1 PAFAH1B1 PAFAH1B3 PFKL PFKP PGAM1 PGD PGK1 PHGDH PMM1 POLA2 POLR1H POLR2E POLR2G POLR2K POLR2L POLR3K PRIM2 PSAT1 PYCR2 RRM1 RRM2 SCD SDHA SHMT1 SHMT2 SUCLG1 SUV39H1 TALDO1 TECR TPI1 UQCRC1 UQCRFS1
Column: 13062_2025_684_MOESM2_ESM.xlsx-Sheet1-Supplementary_Table_2_The_common_genes_n_111_in_metabolism_and_CD8-4_cluster_from_DLBCL_detected_using_scRNA-seq

Genes (500): ABRACL ACTB ACTG1 ACTR3 ADRM1 AHCY ALDOA ANP32A ANP32B APRT ARF1 ARHGDIA ARHGDIB ARPC1B ARPC2 ARPC3 ARPC5 ATP5F1A ATP5F1B ATP5F1C ATP5F1D ATP5F1E ATP5IF1 ATP5MC2 ATP5MC3 ATP5ME ATP5MF ATP5MG ATP5MJ ATP5MK ATP5PB ATP5PD ATP5PF ATP5PO AURKAIP1 B2M BANF1 BRK1 BTF3 BZW1 C11orf58 C12orf75 C19orf53 C1QBP CACYBP CALM1 CALM2 CALM3 CAP1 CAPZB CBX3 CCNI CCT2 CCT3 CCT4 CCT5 CCT6A CCT7 CCT8 CD99 CDC37 CDC42 CFL1 CHCHD2 CLIC1 CLTA CNBP COPE COPS9 CORO1A COTL1 COX17 COX4I1 COX5A COX5B COX6A1 COX6B1 COX6C COX7A2 COX7A2L COX7B COX7C COX8A COXFA4 CSNK2B CSTB CYBA CYC1 CYCS DAD1 DBI DDX39A DDX5 DEK DGUOK DNAJC15 DYNLL1 ECH1 EDF1 EEF1A1 EEF1B2 EEF1D EEF1G EEF2 EID1 EIF1 EIF2S2 EIF3D EIF3E EIF3F EIF3G EIF3H EIF3I EIF3K EIF3L EIF3M EIF4A1 EIF4E2 EIF5A EIF5B EIF6 ELOB ELOC ENO1 ENY2 ERH ETFA EWSR1 FABP5 FAM162A FAU FBL FDFT1 FIS1 FKBP1A FTH1 GADD45GIP1 GAPDH GHITM GMFG GNG5 GPI GPX4 GSTO1 GTF2A2 GTF3A GTF3C6 GUK1 H2AZ1 H2AZ2 H3-3A H3-3B HCLS1 HIGD2A HINT1 HMGA1 HMGB1 HMGN1 HMGN2 HNRNPA0 HNRNPA1 HNRNPA2B1 HNRNPA3 HNRNPC HNRNPDL HNRNPF HNRNPK HSP90AA1 HSP90AB1 HSPA8 HSPD1 HSPE1 ILF2 IMPDH2 JTB LAMTOR5 LDHA LDHB LIMD2 LSM2 LSM3 LSM4 LSM5 LSM6 LSM7 MAGOH MDH1 MDH2 MIF MMADHC MRPL13 MRPL20 MRPL27 MRPL4 MRPL41 MRPL51 MRPL52 MRPL54 MRPL57 MRPS12 MRPS34 MRPS7 MT-CYB MT-ND1 MTCH2 MYL12B MYL6 NACA NAP1L1 NDUFA1 NDUFA11 NDUFA12 NDUFA13 NDUFA2 NDUFA6 NDUFA7 NDUFAB1 NDUFB11 NDUFB2 NDUFB3 NDUFB4 NDUFB6 NDUFB7 NDUFB9 NDUFC1 NDUFS5 NDUFS6 NDUFV2 NEDD8 NHP2 NME1 NME2 NOL7 NOP10 NPM1 NUCLEOLIN NUDC NUTF2 OAZ1 OST4 OSTC OTUB1 PA2G4 PABPC1 PARK7 PCBP1 PCBP2 PDAP1 PDCD5 PEBP1 PFDN2 PFDN5 PFN1 PGAM1 PGK1 PHB1 PHB2 PHF5A PKM POLR2E POLR2G POLR2L POMP PPA1 PPIA PPIB PPP1CA PPP4C PRDX1 PRDX3 PRDX6 PRELID1 PRMT1 PRR13 PSMA1 PSMA2 PSMA3 PSMA4 PSMA5 PSMA6 PSMA7 PSMB1 PSMB10 PSMB2 PSMB3 PSMB5 PSMB6 PSMB8 PSMB9 PSMC3 PSMC5 PSMD11 PSMD13 PSMD4 PSMD7 PSMD8 PSME1 PSME2 PTGES3 PTMA PUF60 RAB5IF RAC1 RAC2 RACK1 RALY RAN RANBP1 RAP1B RBM3 RBM8A RBX1 RHOA RHOG RNPS1 ROMO1 RPA3 RPL10 RPL10A RPL11 RPL12 RPL13 RPL13A RPL14 RPL15 RPL17 RPL18 RPL18A RPL19 RPL21 RPL22 RPL22L1 RPL23 RPL23A RPL24 RPL26 RPL27 RPL27A RPL28 RPL29 RPL3 RPL30 RPL31 RPL32 RPL34 RPL35 RPL35A RPL36 RPL36A RPL36AL RPL37 RPL37A RPL38 RPL39 RPL4 RPL41 RPL5 RPL6 RPL7 RPL7A RPL8 RPL9 RPLP0 RPLP1 RPLP2 RPS11 RPS12 RPS13 RPS14 RPS15 RPS15A RPS16 RPS17 RPS18 RPS19 RPS2 RPS21 RPS23 RPS24 RPS25 RPS26 RPS27 RPS27A RPS28 RPS29 RPS3 RPS3A RPS4X RPS5 RPS6 RPS7 RPS8 RPS9 RPSA RTRAF S100A6 SAP18 SDHC SDHD SEC13 SEC61B SEC61G SELENOF SELENOH SEM1 SERBP1 SERF2 SERP1 SET SF3B5 SF3B6 SH3BGRL3 SHMT2 SKP1 SLC25A3 SLC25A5 SLC25A6 SLIRP SMARCB1 SNRPB SNRPB2 SNRPC SNRPD1 SNRPD2 SNRPE SNRPF SNRPG SNU13 SOD1 SPCS1 SRI SRP14 SRP9 SRSF2 SRSF3 SRSF9 SSBP1 SSNA1 SSR2 SSR4 ST13 SUB1 SUCLG1 SUMO1 SUMO2 TAGLN2 TALDO1 TBCA TCP1 TIMM13 TKT TMA7 TMBIM6 TMEM258 TMEM50A TMSB10 TMSB4X TOMM22 TOMM5 TOMM7 TPI1 TPM3 TPT1 TRAPPC1 TRIR TRMT112 TUBA1B TUFM TXN TXN2 TXNDC17 TXNL1 UBA52 UBC UBE2D2 UBE2D3 UBE2I UBE2L3 UBE2N UBL5 UQCR10 UQCR11 UQCRB UQCRC2 UQCRFS1 UQCRH UQCRQ UXT VDAC1 VDAC2 VIM WDR1 WDR83OS XRCC5 XRCC6 YBX1 YWHAB YWHAE YWHAZ ZNF706
Column: 13062_2025_684_MOESM3_ESM.xlsx-CD8_4_exp_UQCRFS1_cor_data_sig-Supplementary_Table_3_The_co-expressed_genes_n_500_with_UQCRFS1_in_CD8-4_cluster_from_DLBCL_detected_by_scRNA-seq

Paper: PMC12345122
